Paper: PMC9530117
Source: Rummagene, which extracts columns of genes from supplementary tables. Genes are given as human symbols even where the study used another organism, and not in the table's order.

Column: 41467_2022_33189_MOESM5_ESM.xlsx-Fig_3e-Figure_3e
Genes (25): LFNG, DTX2, SPEN, MAML2, RFNG, DTX3L, ADAM10, DTX4, MAML1, SNW1, NUMB, EP300, JAG1, RBPJ, KAT2B, NOTCH2, PSENEN, MAML3, KDM5A, PSEN1, CTBP2, ITCH, ARRDC1, CREBBP, FBXW7
